Gene lists read by software from the paper's tables and supplementary files (Rummagene). Names were converted to human gene symbols, whatever the organism studied; row order is not kept.

Genes (10): CXCL8, SPP1, TLR4, FN1, CXCL1, CXCR4, PECAM1, MMP9, IL1B, IL6
Column: BMRI2021-1759214.nxml--Gene_symbol
Caption: FN1, IL1β, MMP9, CXCL8, CXCR4, CXCL1, PECAM1, and SPP1 were identified as hub genes (**Table 2**)  Top 10 hub genes with higher degree of connectivityIL-6TLR4FN1IL-1βCXCL8MMP-9CXCR4CXCL1PECAM1SPP1

Paper: PMC8684515
